Source: Rummagene, which extracts columns of genes from supplementary tables. Genes are given as human symbols even where the study used another organism, and not in the table's order.

Genes (17): BAP1, CSMD1, DNAH11, DNAH9, EPHA2, FAT2, GNA14, IDH1, IDH2, KRAS, MSH6, MSN, MUC16, MYT1L, PTPRC, SMAD4, SRC
Column: oncotarget-08-14957.nxml--Gene
Caption: were identified (mean 5, range 4–7): “High confidence driver mutations” were found in patient **1**  Overview of all common (com) and private potential driver mutations found within this studyCSMD1KRASSMAD4FAT2MSNMYT1LSRCEPHA2IDH2DNAH11MUC16IDH1BAP1MSH6DNAH9GNA14PTPRC

Genes (197): ABCC9, ACTL10, ADAM8, ADAMTS18, ADCY7, ADSS2, AHDC1, ANKFN1, ANKLE2, ANKS6, AP1M2, ARK2C, ARL2, ARR3, ASB10, ATP11B, BAP1, BCL2L15, BLTP3A, C11orf65, CACNA1F, CACNG8, CARMIL1, CD109, CD302, CD46, CDYL2, CHRDL1, CKAP4, CLGN, CMYA5, CNKSR3, CNOT10, CNTRL, COBLL1, COMMD1, CREM, CSMD1, CT47B1, CXCR4, DCAF4L2, DCC, DLG4, DLGAP2, DNAH11, DNAH9, DOCK10, EDN3, EGLN2, ELOA, ELP1, EPHA2, EPX, FAM178B, FAM43A, FAT2, FBXL15, FBXO21, FLG, FLG2, FNIP1, FPR2, FRYL, FTSJ3, GATD3, GDF10, GNA14, GNPNAT1, GOLIM4, GPAA1, GPR173, GPR20, GPRASP1, HDAC7, HDAC9, HECTD2, HES1, HMCN2, HNRNPA1, HORMAD1, IARS1, IDH1, IDH2, IGSF10, IL36A, IRF2BP1, ITGAL, ITPR3, KANSL1L, KCNE5, KDM4B, KIF2A, KRAS, KRT31, KRTAP4-11, KTN1, L3MBTL2, LIG4, LOXHD1, LUC7L, MACF1, MAGEB16, MAP10, MCM7, MFSD11, MICALL2, MMADHC, MSH6, MSMB, MSN, MTUS2, MUC16, MUC2, MYT1L, NAPRT, NEK7, NEURL4, NFASC, NIT1, NKG7, NKPD1, NLRP8, NPAP1, NPAS4, NRXN3, NUP88, NXN, OIP5, OPN1LW, OR13C5, OR2C1, OR52E8, OR52N1, OR5D14, OR8S1, OSBPL3, OTOF, PAPOLB, PCARE, PCDH8, PCDHB1, PCDHB6, PHF2, PIWIL4, PLA2R1, PLEC, PPFIA2, PPFIA4, PRKAB1, PRPF39, PRTG, PTPDC1, PTPRC, RABGAP1L, RANBP10, RFX8, RIMS2, RMC1, RNF43, RPAP1, S100A2, SALL1, SALL3, SCN5A, SDF2L1, SEMA5B, SETD1A, SLC4A11, SMAD4, SPTBN5, SRC, SYNGR1, SYNPO2, SYT9, TBC1D25, TCF20, TENM1, TFAP2D, TMEM217, TRIM42, TRMT2B, TROAP, TRPC5, TSEN54, TTC34, TYMP, UBALD1, UBE3B, UBR3, USP54, ZC3H14, ZFP62, ZHX1, ZNF207, ZNF235, ZNF613, ZNF638
Column: oncotarget-08-14957-s002.docx-0-Gene
Caption: mutations are shown in Supplementary Figure 3 and all identified mutations are listed in **Supplementary Table 2**

Genes (52): ABCC9, ADSS2, BAP1, CD302, CNKSR3, CNOT10, COMMD1, CT47B1, DCAF4L2, DNAH9, DOCK10, EDN3, ELP1, EPHA2, FAT2, FLG2, FNIP1, FTSJ3, GNA14, GNPNAT1, GOLIM4, HDAC7, IDH2, KCNE5, KDM4B, KIF2A, LIG4, LUC7L, MSH6, MUC16, MUC2, MYT1L, NIT1, NLRP8, NRXN3, OIP5, OR52E8, OR5D14, PLA2R1, PPFIA4, PRKAB1, PRTG, PTPDC1, RFX8, RMC1, SETD1A, SMAD4, SYNPO2, TYMP, UBALD1, ZC3H14, ZNF235
Column: oncotarget-08-14957-s002.docx-1-Gene
Caption: mutations are shown in Supplementary Figure 3 and all identified mutations are listed in **Supplementary Table 2**

Paper: PMC5362457
